Paper: PMC6545557
Source: Rummagene, which extracts columns of genes from supplementary tables. Genes are given as human symbols even where the study used another organism, and not in the table's order.

Column: EMBJ-38-e101695-s005.xlsx-Table_EV3-ENSEMBL_GENEID
Caption: (patient P07) genes showing significant (FDR < 0.01) evidence of dynamic changes in expression (**Tables EV3**)  Table EV3  Click here for additional data file
Genes (673): ABLIM3, ABTB1, ACAP2, ACMSD, ACSL1, ACTB, ACTG1, ACTN1, ACTN4, ACTR2, ACTR3, ADAR, ADD1, ADGRE5, ADRA1B, AFF2, AGO2, AGTPBP1, AHNAK, AIF1, AKAP13, AKNA, ALB, ALDOA, ALKBH5, ALOX5, AMBP, AMDHD2, ANP32A, ANXA11, ANXA5, AP1B1, AP1G1, APBB1IP, APOB, APOE, ARAP1, ARF6, ARHGAP27, ARHGDIB, ARHGEF12, ARHGEF2, ARID1A, ARPC1B, ARPC2, ARPC3, ARPC5, ARRB2, ASAP1, ASH1L, ATP5F1A, ATP5F1B, ATP6V1A, ATP6V1B2, ATXN2, AZIN1, B2M, BAZ1A, BIN2, BIRC2, BIRC6, BNIP3L, BOD1L1, BPTF, BRD2, BRD4, C1orf56, C3, C4A, C6orf62, C9orf40, CAB39, CALM2, CALM3, CAP1, CAPN1, CAPN3, CAPNS1, CAPRIN1, CAPZA2, CASC3, CAST, CBL, CCDC69, CCDC88C, CCL5, CCND3, CCNDBP1, CCNI, CD44, CD74, CDC42EP3, CDC42SE2, CDV3, CEBPB, CEBPD, CFL1, CFLAR, CGGBP1, CHD2, CHD4, CHD8, CHMP4B, CIC, CIRBP, CKAP5, CLEC2L, CLTC, CMIP, CNN2, COL18A1, CORO1A, CORO1C, COTL1, CPEB4, CREBBP, CSDE1, CSF3R, CSK, CTNNB1, CTNND1, CTRC, CTSA, CTSB, CTSS, CTTN, CUL3, CUX1, CX3CR1, CYBB, CYFIP1, CYTH1, DAZAP2, DCAF7, DCK, DCP2, DCTN1, DDB1, DDX17, DDX3X, DDX5, DDX6, DEFA3, DENND4A, DIAPH1, DICER1, DMXL2, DNM2, DOCK5, DOCK8, DPYSL2, DSE, DYNC1H1, DYNLL1, DYRK1A, DYSF, EEF1A1, EEF2, EFR3A, EHD1, EIF1, EIF2AK1, EIF3A, EIF4G2, EIF4G3, EIF5B, ELMO1, EMB, ENO1, ENO3, EP300, ERBIN, ERCC3, ERP27, ETS1, ETV6, F13A1, FBRS, FBXO9, FCER1G, FGA, FGB, FGR, FKBP8, FLI1, FLII, FLNA, FLOT2, FMNL1, FN1, FNBP1, FOS, FOXD2, FOXO3, FTH1, FTL, FYB1, G6PD, GABARAP, GABARAPL2, GAPDH, GAPVD1, GCA, GDI1, GDI2, GGA3, GIMAP4, GIT2, GLUL, GMIP, GMPR, GNAI2, GNAS, GNB1, GNB2, GNPDA1, GOLGA6L7, GP1BB, GPI, GPR3, GPX1, GRAMD1A, GRAMD2A, GRAP2, GRB2, GRK2, GRPEL1, GSE1, GSN, GUCD1, H1-2, H2AC6, H2BC12, H2BC14, H3-3B, H3C10, H4C3, HBA1, HBA2, HBB, HBG1, HBG2, HBP1, HCLS1, HDGF, HDLBP, HECA, HELZ2, HEMGN, HEXIM1, HIF1A, HIPK1, HIPK2, HIPK3, HK1, HLA-B, HLA-C, HLA-DPA1, HLA-DRA, HLA-E, HMGB2, HMGN2, HNRNPA2B1, HNRNPC, HNRNPH1, HNRNPM, HNRNPU, HPR, HPS1, HSH2D, HSP90AA1, HSP90AB1, HSPA8, HSPB1, HUWE1, ID2, IDS, IFI30, IFITM2, IFITM3, IGF2R, IL16, INPP5D, IQGAP1, IQGAP2, IQSEC1, IRF1, ITGAM, ITGB1, ITGB2, ITGB3, JAK1, JMJD1C, JUND, KCNAB2, KCNS1, KCTD12, KDM2A, KDM6B, KIAA0930, KIF2A, KLF13, KLF2, KLHL25, KMT2C, KMT2D, KMT2E, KPNB1, LAT2, LCOR, LCP1, LCP2, LENG8, LMNA, LMO2, LRP1, LRP10, LRRFIP1, LRRK2, LSP1, LST1, LYL1, LYN, LYZ, MACF1, MAFB, MAP2K3, MAP3K3, MAP4K4, MAPK1, MAPK1IP1L, MARCHF6, MARCHF7, MARCKS, MARF1, MBNL1, MBNL3, MBP, MCL1, MCTP1, MDN1, MED13L, MGA, MKNK2, MKRN1, MLXIP, MNDA, MOB3A, MPP1, MRNIP, MSN, MTMR3, MXD1, MYD88, MYH9, MYL12A, MYL12B, MYL6, MYO18A, MYO1F, MYO9B, NAA50, NACA, NACA2, NADK, NAMPT, NAP1L1, NBEAL1, NBEAL2, NCF2, NCOA2, NCOA4, NCOR2, NEK7, NFE2, NFKBIA, NHSL2, NIBAN1, NOP53, NOTCH1, NUCKS1, NUCLEOLIN, NUP210L, OAZ1, OGA, OLFML3, OPA1, ORM2, OSBPL8, PABPC1, PADI2, PAK2, PARP1, PARVG, PBX2, PCBP2, PCDHGC3, PCGF5, PCNP, PDLIM1, PDS5A, PFDN5, PFN1, PGAM1, PGAP2, PGD, PGK1, PICALM, PIK3AP1, PIM1, PIP4K2A, PKM, PKN1, PLEC, PLEK, PLEKHA2, PNRC1, POU2F2, PPBP, PPM1A, PPP1CB, PPP1CC, PPP1R12A, PPP1R18, PREX1, PRKAR1A, PRKCB, PRKCD, PRKDC, PRPF8, PRR33, PRRC2C, PSAP, PSD4, PSMD8, PSME1, PTK2B, PTP4A2, PTPN18, PTPN6, PTPRJ, PUM2, PYGL, QKI, QRICH1, R3HDM4, RAB11FIP1, RAB31, RAC2, RACK1, RAD21, RAD23B, RALY, RAP1B, RAP2B, RASSF2, RASSF5, RBM3, RBM39, RERE, RESF1, RFFL, RFLNB, RGS18, RGS19, RGS2, RHOA, RICTOR, RIN3, RIPOR2, RNF10, RNF11, RNF167, RNF213, RNF40, RNF44, RNPEPL1, ROCK1, RPL10A, RPL11, RPL13, RPL13A, RPL15, RPL18, RPL19, RPL23, RPL27, RPL3, RPL31, RPL35, RPL36, RPL37, RPL37A, RPL38, RPL4, RPL5, RPL7A, RPL8, RPLP1, RPLP2, RPS14, RPS15A, RPS16, RPS18, RPS21, RPS24, RPS25, RPS29, RPS4X, RPS5, RPS6, RPS6KB2, RPS8, RPS9, S100A11, S100A12, S100A4, S100A6, S100A8, S100A9, SAMHD1, SARAF, SAT1, SCAF11, SDCBP, SEC13, SEC14L1, SELENBP1, SENP6, SEPTIN9, SERPINA1, SERPINB1, SETX, SF1, SF3B1, SH3BGRL, SH3BGRL3, SH3BP2, SHOC2, SIAH2, SKP1, SLA, SLC12A7, SLC25A37, SLC25A39, SLC40A1, SLC44A2, SLC4A1, SLTM, SMAP2, SMARCA2, SMCHD1, SMG7, SNAP23, SNCA, SNRNP200, SNX3, SNX32, SON, SORL1, SPARC, SPECC1, SPTAN1, SPTBN1, SQSTM1, SRCAP, SRGN, SRRM2, ST3GAL1, ST6GAL1, STAT3, STAT5B, STAT6, STK10, STK17B, STRADB, STX7, STXBP2, SYK, SYNE1, TAGLN2, TALDO1, TANK, TASOR, TAX1BP1, TBL1XR1, TBX6, TCF3, TF, TFRC, TGFB1, THEMIS2, TIGAR, TKT, TLDC2, TLE3, TLN1, TM9SF4, TMBIM6, TMEM131, TMSB10, TMSB4X, TNFAIP2, TNIP1, TNS1, TOP1, TOP2B, TPM3, TPM4, TPP1, TPT1, TRABD2A, TRAK2, TRIP12, TRMT1L, TSC22D1, TSSK6, TTLL3, TTN, TUBA1A, TUBA4A, TUBB1, TUBB4B, TUT7, TXNIP, TYK2, UBA1, UBC, UBE2D3, UBE2G2, UBE2H, UBE2N, UBN1, UBQLN1, UBR4, UBR5, UCP2, USF1, USP15, USP32, USP34, USP9X, UTRN, VASP, VCAN, VCL, VCP, VIM, WASF2, WDFY3, WDR1, WDR26, WIPF1, WNK1, XPO1, YBX1, YBX3, YME1L1, YOD1, YPEL5, YWHAB, YWHAZ, ZC3H10, ZEB2, ZER1, ZFP36L1, ZFP36L2, ZNF106, ZNF516, ZNF592, ZNF598, ZNFX1, ZYX

Column: EMBJ-38-e101695-s005.xlsx-Table_EV3-GENESYMBOL
Caption: (patient P07) genes showing significant (FDR < 0.01) evidence of dynamic changes in expression (**Tables EV3**)  Table EV3  Click here for additional data file
Genes (684): ABLIM3, ABTB1, ACAP2, ACMSD, ACSL1, ACTB, ACTG1, ACTN1, ACTN4, ACTR2, ACTR3, ADAR, ADD1, ADGRE5, ADRA1B, AFF2, AGO2, AGTPBP1, AHNAK, AIF1, AKAP13, AKNA, ALB, ALDOA, ALKBH5, ALOX5, AMBP, AMDHD2, ANP32A, ANXA11, ANXA5, AP1B1, AP1G1, APBB1IP, APOB, APOE, ARAP1, ARF6, ARHGAP27, ARHGDIB, ARHGEF12, ARHGEF2, ARID1A, ARPC1B, ARPC2, ARPC3, ARPC5, ARRB2, ASAP1, ASH1L, ATP5F1A, ATP5F1B, ATP6V1A, ATP6V1B2, ATXN2, AZIN1, B2M, BAZ1A, BIN2, BIRC2, BIRC6, BNIP3L, BOD1L1, BPTF, BRD2, BRD4, C1orf56, C3, C4A, C6orf62, C9orf40, CAB39, CALM2, CALM3, CAP1, CAPN1, CAPN3, CAPNS1, CAPRIN1, CAPZA2, CASC3, CAST, CBL, CCDC69, CCDC88C, CCL5, CCND3, CCNDBP1, CCNI, CD44, CD74, CDC42EP3, CDC42SE2, CDV3, CEBPB, CEBPD, CFL1, CFLAR, CGGBP1, CHD2, CHD4, CHD8, CHMP4B, CIC, CIRBP, CKAP5, CLEC2L, CLTC, CMIP, CNN2, COL18A1, CORO1A, CORO1C, COTL1, CPEB4, CREBBP, CSDE1, CSF3R, CSK, CTNNB1, CTNND1, CTRC, CTSA, CTSB, CTSS, CTTN, CUL3, CUX1, CX3CR1, CYBB, CYFIP1, CYTH1, DAZAP2, DCAF7, DCK, DCP2, DCTN1, DDB1, DDX17, DDX3X, DDX5, DDX6, DEFA3, DENND4A, DIAPH1, DICER1, DMXL2, DNM2, DOCK5, DOCK8, DPYSL2, DSE, DYNC1H1, DYNLL1, DYRK1A, DYSF, EEF1A1, EEF2, EFR3A, EHD1, EIF1, EIF2AK1, EIF3A, EIF4G2, EIF4G3, EIF5B, ELMO1, EMB, ENO1, ENO3, EP300, ERBIN, ERCC3, ERP27, ETS1, ETV6, F13A1, FBRS, FBXO9, FCER1G, FGA, FGB, FGR, FKBP8, FLI1, FLII, FLNA, FLOT2, FMNL1, FN1, FNBP1, FOS, FOXD2, FOXO3, FTH1, FTL, FYB1, G6PD, GABARAP, GABARAPL2, GAPDH, GAPVD1, GCA, GDI1, GDI2, GGA3, GIMAP4, GIT2, GLUL, GMIP, GMPR, GNAI2, GNAS, GNB1, GNB2, GNPDA1, GOLGA6L7, GP1BB, GPI, GPR3, GPX1, GRAMD1A, GRAMD2A, GRAP2, GRB2, GRK2, GRPEL1, GSE1, GSN, GUCD1, H1-2, H2AC6, H2BC12, H2BC14, H3-3B, H3C10, H3C2, H4C3, HBA1, HBA2, HBB, HBG1, HBG2, HBP1, HCLS1, HDGF, HDLBP, HECA, HELZ2, HEMGN, HEXIM1, HIF1A, HIPK1, HIPK2, HIPK3, HK1, HLA-B, HLA-C, HLA-DPA1, HLA-DRA, HLA-E, HMGB2, HMGN2, HNRNPA2B1, HNRNPC, HNRNPH1, HNRNPM, HNRNPU, HPR, HPS1, HSH2D, HSP90AA1, HSP90AB1, HSPA8, HSPB1, HUWE1, ID2, IDS, IFI30, IFITM2, IFITM3, IGF2R, IL16, INPP5D, IQGAP1, IQGAP2, IQSEC1, IRF1, ITGAM, ITGB1, ITGB2, ITGB3, JAK1, JMJD1C, JUND, KCNAB2, KCNS1, KCTD12, KDM2A, KDM6B, KIAA0930, KIF2A, KLF13, KLF2, KLHL25, KMT2C, KMT2D, KMT2E, KPNB1, LAT2, LCOR, LCP1, LCP2, LENG8, LMNA, LMO2, LRP1, LRP10, LRRFIP1, LRRK2, LSP1, LST1, LYL1, LYN, LYZ, MACF1, MAFB, MAP2K3, MAP3K3, MAP4K4, MAPK1, MAPK1IP1L, MARCHF6, MARCHF7, MARCKS, MARF1, MBNL1, MBNL3, MBP, MCL1, MCTP1, MDN1, MED13L, MGA, MKNK2, MKRN1, MLXIP, MNDA, MOB3A, MPP1, MRNIP, MSN, MT-ATP6, MT-ATP8, MT-CO1, MT-CO2, MT-CYB, MT-ND1, MT-ND2, MT-ND3, MT-ND4L, MT-ND5, MTMR3, MXD1, MYD88, MYH9, MYL12A, MYL12B, MYL6, MYO18A, MYO1F, MYO9B, NAA50, NACA, NACA2, NADK, NAMPT, NAP1L1, NBEAL1, NBEAL2, NCF2, NCOA2, NCOA4, NCOR2, NEK7, NFE2, NFKBIA, NHSL2, NIBAN1, NOP53, NOTCH1, NUCKS1, NUCLEOLIN, NUP210L, OAZ1, OGA, OLFML3, OPA1, ORM2, OSBPL8, PABPC1, PADI2, PAK2, PARP1, PARVG, PBX2, PCBP2, PCDHGC3, PCGF5, PCNP, PDLIM1, PDS5A, PFDN5, PFN1, PGAM1, PGAP2, PGD, PGK1, PICALM, PIK3AP1, PIM1, PIP4K2A, PKM, PKN1, PLEC, PLEK, PLEKHA2, PNRC1, POU2F2, PPBP, PPM1A, PPP1CB, PPP1CC, PPP1R12A, PPP1R18, PREX1, PRKAR1A, PRKCB, PRKCD, PRKDC, PRPF8, PRRC2C, PSAP, PSD4, PSMD8, PSME1, PTK2B, PTP4A2, PTPN18, PTPN6, PTPRJ, PUM2, PYGL, QKI, QRICH1, R3HDM4, RAB11FIP1, RAB31, RAC2, RACK1, RAD21, RAD23B, RALY, RAP1B, RAP2B, RASSF2, RASSF5, RBM3, RBM39, RERE, RESF1, RFFL, RFLNB, RGS18, RGS19, RGS2, RHOA, RICTOR, RIN3, RIPOR2, RNF10, RNF11, RNF167, RNF213, RNF40, RNF44, RNPEPL1, ROCK1, RPL10A, RPL11, RPL13, RPL13A, RPL15, RPL18, RPL19, RPL23, RPL27, RPL3, RPL31, RPL35, RPL36, RPL37, RPL37A, RPL38, RPL4, RPL5, RPL7A, RPL8, RPLP1, RPLP2, RPS14, RPS15A, RPS16, RPS18, RPS21, RPS24, RPS25, RPS29, RPS4X, RPS5, RPS6, RPS6KB2, RPS8, RPS9, S100A11, S100A12, S100A4, S100A6, S100A8, S100A9, SAMHD1, SARAF, SAT1, SCAF11, SDCBP, SEC13, SEC14L1, SELENBP1, SENP6, SEPTIN9, SERPINA1, SERPINB1, SETX, SF1, SF3B1, SH3BGRL, SH3BGRL3, SH3BP2, SHOC2, SIAH2, SKP1, SLA, SLC12A7, SLC25A37, SLC25A39, SLC40A1, SLC44A2, SLC4A1, SLTM, SMAP2, SMARCA2, SMCHD1, SMG7, SNAP23, SNCA, SNRNP200, SNX3, SNX32, SOD2, SON, SORL1, SPARC, SPECC1, SPTAN1, SPTBN1, SQSTM1, SRCAP, SRGN, SRRM2, ST3GAL1, ST6GAL1, STAT3, STAT5B, STAT6, STK10, STK17B, STRADB, STX7, STXBP2, SYK, SYNE1, TAGLN2, TALDO1, TANK, TASOR, TAX1BP1, TBL1XR1, TBX6, TCF3, TF, TFRC, TGFB1, THEMIS2, TIGAR, TKT, TLDC2, TLE3, TLN1, TM9SF4, TMBIM6, TMEM131, TMSB10, TMSB4X, TNFAIP2, TNIP1, TNS1, TOP1, TOP2B, TPM3, TPM4, TPP1, TPT1, TRABD2A, TRAK2, TRIP12, TRMT1L, TSC22D1, TSSK6, TTLL3, TTN, TUBA1A, TUBA4A, TUBB1, TUBB4B, TUT7, TXNIP, TYK2, UBA1, UBC, UBE2D3, UBE2G2, UBE2H, UBE2N, UBN1, UBQLN1, UBR4, UBR5, UCP2, USF1, USP15, USP32, USP34, USP9X, UTRN, VASP, VCAN, VCL, VCP, VIM, WASF2, WDFY3, WDR1, WDR26, WIPF1, WNK1, XPO1, YBX1, YBX3, YME1L1, YOD1, YPEL5, YWHAB, YWHAZ, ZC3H10, ZEB2, ZER1, ZFP36L1, ZFP36L2, ZNF106, ZNF516, ZNF592, ZNF598, ZNFX1, ZYX

Column: EMBJ-38-e101695-s006.xlsx-TableEV4-ENSEMBL_GENEID
Caption: showing significant (FDR < 0.01) evidence of dynamic changes in expression (Tables EV3 and **EV4**)  Table EV4  Click here for additional data file
Genes (262): A2M, ACTB, ACTG1, ACTN4, ACTR2, ADAR, ADH1B, ADRA1B, AGO2, AGT, AHNAK, AKR1C1, ALAS2, ALB, ALDOA, ALDOB, AMBP, ANXA6, AP2A1, APBB1IP, APOA1, APOA2, APOB, APOC1, APOC3, APOE, ARAP1, ARHGEF12, ARPC1B, ARPC2, ARPC5, ARRB2, ASAP1, ATG16L2, ATP5F1B, ATP5F1E, B2M, BIN2, BNIP3L, BRD2, BRD4, C3, C4A, C9orf40, CA1, CALR, CCNDBP1, CDC42EP3, CES1, CFL1, CHD5, CLU, CMTM1, COL18A1, COTL1, CPS1, CSF3R, CYFIP1, DCAF12, DCAF6, DDX5, DDX6, DIAPH1, DYNC1H1, DYRK1A, DYSF, EEF1A1, EEF2, EIF1, EIF1AY, EIF2AK1, EIF3A, EIF3C, EIF4G1, EIF4G2, EIF5, ERBIN, F2, FASN, FGA, FGFR1OP2, FKBP8, FLNA, FMNL1, FN1, FOXO3, FTH1, FTL, GABARAPL2, GATM, GCA, GIT2, GNAS, GNPDA1, GPX1, GSN, GUCD1, H2AC20, H2BC21, H2BC5, H4C2, H4C3, HBA1, HBA2, HBB, HBD, HEMGN, HLA-A, HLA-B, HLA-C, HLA-E, HNRNPA2B1, HNRNPH1, HNRNPU, HP, HPR, HPX, HSP90AB1, HSPA8, IGFBP4, IL16, IQGAP1, ITIH2, JAK1, KAT2B, KCNAB2, KDM7A, KIAA0930, KLF13, KMT2D, KPNB1, LARP1, LRP10, MACF1, MAP2K3, MAP4K4, MCTP1, MED13L, MKI67, MKNK2, MKRN1, MPP1, MRPL24, MXD1, MYD88, MYH9, MYL12A, MYL6, MYO18A, MYO1F, NACA, NADK, NBEAL2, NCOA4, NFE2, NOTCH1, NUCKS1, OAZ1, P4HB, PABPC1, PICALM, PIM1, PIP4K2A, PKM, PLEC, PLG, PPBP, PPP1R12A, PPP4R1, PPP6R1, PREX1, PRPF8, PRRC2A, PRRC2C, PSAP, PSMD8, PTK2B, PTPN6, RAD23A, RASSF2, RBM33, RBP4, RNF123, RNF213, RPL11, RPL13A, RPL15, RPL19, RPL3, RPL35, RPL36, RPL37, RPL37A, RPL5, RPL8, RPLP1, RPS14, RPS15A, RPS16, RPS25, RPS4X, RPS6, RRBP1, S100A11, S100A8, S100A9, SEC14L1, SELENBP1, SELENOP, SEPTIN9, SERPINA1, SERPINA3, SERPINC1, SERPING1, SH3BGRL3, SKP1, SLC4A1, SMAP2, SNX3, SORL1, SPTA1, SPTAN1, SPTBN1, SRRM2, ST6GAL1, STAT3, STK10, STRADB, TAGLN2, TAX1BP1, TCF3, TENT5C, TERF2IP, TF, TKT, TLN1, TMBIM6, TMEM131, TMEM200B, TMSB4X, TNS1, TPT1, TRIP12, TTR, TXNIP, UBC, UBE2D3, UBE2G2, UBE2H, UBR4, UCP2, USP32, USP9X, UTRN, VIM, VTN, WAC, WNK1, YBX1, YBX3, YME1L1, ZC3H10

Column: EMBJ-38-e101695-s006.xlsx-TableEV4-GENESYMBOL
Caption: showing significant (FDR < 0.01) evidence of dynamic changes in expression (Tables EV3 and **EV4**)  Table EV4  Click here for additional data file
Genes (273): A2M, ACTB, ACTG1, ACTN4, ACTR2, ADAR, ADH1B, ADRA1B, AGO2, AGT, AHNAK, AKR1C1, ALAS2, ALB, ALDOA, ALDOB, AMBP, ANXA6, AP2A1, APBB1IP, APOA1, APOA2, APOB, APOC1, APOC3, APOE, ARAP1, ARHGEF12, ARPC1B, ARPC2, ARPC5, ARRB2, ASAP1, ATG16L2, ATP5F1B, ATP5F1E, B2M, BIN2, BNIP3L, BRD2, BRD4, C3, C4A, C9orf40, CA1, CALR, CCNDBP1, CDC42EP3, CES1, CFL1, CHD5, CLU, CMTM1, COL18A1, COTL1, CPS1, CSF3R, CYFIP1, DCAF12, DCAF6, DDX5, DDX6, DIAPH1, DYNC1H1, DYRK1A, DYSF, EEF1A1, EEF2, EIF1, EIF1AY, EIF2AK1, EIF3A, EIF3C, EIF4G1, EIF4G2, EIF5, ERBIN, F2, FASN, FGA, FGFR1OP2, FKBP8, FLNA, FMNL1, FN1, FOXO3, FTH1, FTL, GABARAPL2, GATM, GCA, GIT2, GNAS, GNPDA1, GPX1, GSN, GUCD1, H2AC20, H2BC21, H2BC5, H4C2, H4C3, HBA1, HBA2, HBB, HBD, HEMGN, HLA-A, HLA-B, HLA-C, HLA-E, HNRNPA2B1, HNRNPH1, HNRNPU, HP, HPR, HPX, HSP90AB1, HSPA8, IGFBP4, IL16, IQGAP1, ITIH2, JAK1, KAT2B, KCNAB2, KDM7A, KIAA0930, KLF13, KMT2D, KPNB1, LARP1, LRP10, MACF1, MAP2K3, MAP4K4, MCTP1, MED13L, MKI67, MKNK2, MKRN1, MPP1, MRPL24, MT-ATP6, MT-ATP8, MT-CO1, MT-CO2, MT-CYB, MT-ND1, MT-ND2, MT-ND3, MT-ND4L, MT-ND5, MXD1, MYD88, MYH9, MYL12A, MYL6, MYO18A, MYO1F, NACA, NADK, NBEAL2, NCOA4, NFE2, NOTCH1, NUCKS1, OAZ1, P4HB, PABPC1, PICALM, PIM1, PIP4K2A, PKM, PLEC, PLG, PPBP, PPP1R12A, PPP4R1, PPP6R1, PREX1, PRPF8, PRRC2A, PRRC2C, PSAP, PSMD8, PTK2B, PTPN6, RAD23A, RASSF2, RBM33, RBP4, RNF123, RNF213, RPL11, RPL13A, RPL15, RPL19, RPL3, RPL35, RPL36, RPL37, RPL37A, RPL5, RPL8, RPLP1, RPS14, RPS15A, RPS16, RPS25, RPS4X, RPS6, RRBP1, S100A11, S100A8, S100A9, SEC14L1, SELENBP1, SELENOP, SEPTIN9, SERPINA1, SERPINA3, SERPINC1, SERPING1, SH3BGRL3, SKP1, SLC4A1, SMAP2, SNX3, SOD2, SORL1, SPTA1, SPTAN1, SPTBN1, SRRM2, ST6GAL1, STAT3, STK10, STRADB, TAGLN2, TAX1BP1, TCF3, TENT5C, TERF2IP, TF, TKT, TLN1, TMBIM6, TMEM131, TMEM200B, TMSB4X, TNS1, TPT1, TRIP12, TTR, TXNIP, UBC, UBE2D3, UBE2G2, UBE2H, UBR4, UCP2, USP32, USP9X, UTRN, VIM, VTN, WAC, WNK1, YBX1, YBX3, YME1L1, ZC3H10
